Source: Rummagene, which extracts columns of genes from supplementary tables. Genes are given as human symbols even where the study used another organism, and not in the table's order.

Genes (48): TIPE1, SEMA6B, GIPC3, FEM1A, FZR1, NMRK2, TICAM1, SHD, EBI3, TMIGD2, TEKTIP1, NFIC, FSD1, PLIN5, MFSD12, MAP2K2, ARRDC5, SMIM24, TBXA2R, CREB3L3, ZBTB7A, LRG1, ZFR2, ANKRD24, PLIN4, RAX2, SIRT6, DAPK3, PLIN3, MATK, MRPL54, EEF2, SH3GL1, PIAS4, UBXN6, MPND, PIP5K1C, YJU2, CACTIN, MYDGF, HMG20B, CHAF1A, DOHH, ATCAY, TJP3, APBA3, STAP2, DPP9
Column: v1.xml-Table_2-Symbol

Paper: PMC4480871
